Paper: PMC6444270
Source: Rummagene, which extracts columns of genes from supplementary tables. Genes are given as human symbols even where the study used another organism, and not in the table's order.

Column: fncel-13-00075.nxml--Name
Caption: rats in EA-tr group, but without electricity. The symbols have the same meanings in **Table 3**  The effect of Tβ4 siRNA on mRNAs of opioid- and anti-opioid peptides and related receptorsCORTEXTβ4PNOCCCKCCKBRPENKPDYNPOMCMORTHALAMUSHYPOTHALAMUSMIDBRAINMEDULLA
Genes (8): POMC CCKBR OPRM1 GAPDH PENK PNOC CCK PDYN

Column: fncel-13-00075.nxml--Areas
Genes (7): POMC CCKBR PNOC PENK PDYN CCK OPRM1
